Source: Rummagene, which extracts columns of genes from supplementary tables. Genes are given as human symbols even where the study used another organism, and not in the table's order.

Genes (2271): A2ML1, AAK1, ABCA1, ABCA3, ABCC4, ABCC9, ABCD1, ABCD4, ABCE1, ABHD1, ABHD15, ABHD4, ABHD6, ABI3, ABTB3, ACACB, ACADL, ACADS, ACADVL, ACAT2, ACBD4, ACCS, ACHE, ACKR3, ACLY, ACOT11, ACOT7, ACOX1, ACP1, ACP5, ACSBG1, ACSF2, ACSL3, ACSL4, ACSM5, ACSS3, ACTL6B, ACTN2, ACTR10, ACTR3B, ACTR3C, ACTR6, ACY1, ADAM22, ADAM23, ADAMTS9, ADAT1, ADCK2, ADD1, ADD2, ADD3, ADGRA3, ADGRG1, ADI1, ADM, ADO, ADPRH, ADSS2, AEBP1, AFF2, AFG1L, AGAP2, AGFG2, AGGF1, AGT, AGTRAP, AHCYL1, AHNAK, AJM1, AK1, AKAIN1, AKNA, AKT3, AKTIP, ALAS2, ALDH1L1, ALDH3B1, ALG10, ALOX15B, ALS2, AMN1, AMPH, ANAPC1, ANAPC16, ANG, ANGPTL4, ANK1, ANKMY2, ANKRD34B, ANKRD34C, ANKRD46, ANKS1B, ANKS3, ANXA1, ANXA2, ANXA3, ANXA6, AP1AR, AP1G2, AP1S1, AP1S3, AP2M1, AP5M1, APAF1, APBA1, APLNR, APOBEC3G, APOBR, APOE, APOM, APOOL, APP, APPL2, AQP1, AQP4, AREL1, ARFGEF2, ARG2, ARHGAP20, ARHGAP42, ARHGAP44, ARHGEF11, ARHGEF6, ARHGEF9, ARID5A, ARIH1, ARL4C, ARL6, ARL6IP4, ARL8B, ARMC10, ARMC12, ARMC9, ARMCX1, ARMCX3, ARMCX5, ARPC1B, ARPP19, ARPP21, ARRDC2, ARSK, ASCC2, ASCL5, ASNSD1, ASTN2, ATAD1, ATG2A, ATL1, ATN1, ATOH8, ATP1A1, ATP1A2, ATP1B1, ATP2A2, ATP2B2, ATP2B3, ATP2C1, ATP5F1C, ATP5MC2, ATP5MC3, ATP6AP2, ATP6V0B, ATP6V0D1, ATP6V1A, ATP6V1B2, ATP6V1C1, ATP6V1D, ATP6V1E1, ATP6V1G2, ATP6V1H, ATP8A2, ATP9A, ATR, ATRAID, ATRN, ATRNL1, ATXN10, ATXN7L3, ATXN7L3B, AUH, AVL9, AXDND1, AXIN1, AXL, B3GALNT1, B3GALT2, B3GNT4, B4GALNT1, B4GALT4, B4GALT5, B4GALT6, BABAM1, BAG6, BASP1, BAZ1A, BBOX1, BBS2, BBS7, BCAR3, BCAS2, BCAT1, BCAT2, BCHE, BCL10, BCL11A, BCL2, BCL2L12, BCL3, BCL6, BDH2, BEND4, BEND6, BEST1, BEX1, BFAR, BLOC1S1, BLOC1S2, BLOC1S6, BLTP2, BMAL2, BMF, BMPR1B, BMPR2, BRAT1, BRI3BP, BRMS1L, BST2, BTBD10, BTBD3, BTBD8, BTF3L4, BTG2, BZW2, C10orf105, C11orf42, C11orf87, C14orf93, C17orf75, C19orf18, C19orf44, C1QL3, C1QTNF5, C1R, C1RL, C1orf198, C1orf216, C1orf74, C2orf80, C4A, C4B, C5, C5orf22, C5orf63, C6orf52, C8orf58, C9orf43, C9orf50, CA1, CAB39, CABYR, CACNA1E, CACNB1, CACNB4, CACNG2, CACNG3, CADM2, CADPS, CALB1, CALCOCO2, CALM1, CALM3, CAMK2N2, CAMK4, CAMSAP1, CAMTA1, CAND1, CAP2, CAPG, CAPRIN2, CARS1, CASC3, CASKIN2, CASP4, CASTOR1, CBLN1, CC2D1A, CCDC126, CCDC13, CCDC136, CCDC191, CCDC69, CCDC8, CCK, CCND3, CCNDBP1, CCR2, CCR6, CCS, CCSAP, CCSER2, CCT2, CCT4, CCT5, CCT6A, CCT6B, CCT8, CD200, CD300E, CD72, CD81, CD99, CD99L2, CDC123, CDC40, CDC42EP3, CDC42EP4, CDH12, CDH13, CDH18, CDH22, CDH8, CDHR1, CDK14, CDK2, CDK5R1, CDK5R2, CDK9, CDKL2, CDKL5, CDKN1A, CDKN2D, CDRT4, CEBPB, CEBPD, CELF4, CENPN, CEP112, CEP131, CEP68, CEP76, CERS1, CERS6, CERT1, CFAP210, CFAP276, CFAP300, CFAP410, CFAP43, CFAP53, CFAP70, CFAP96, CFI, CGNL1, CGREF1, CHD3, CHFR, CHGB, CHI3L1, CHI3L2, CHIC1, CHM, CHML, CHMP2A, CHMP4B, CHP1, CHRAC1, CHRM3, CHRNA3, CHRNA7, CHST14, CHSY1, CIAO2B, CIAPIN1, CIB1, CIRBP, CISD1, CITED2, CLCN4, CLDN5, CLDN7, CLEC2B, CLEC4E, CLEC5A, CLIC1, CLN3, CLN6, CLPB, CLSTN2, CLTC, CLU, CLUL1, CLVS1, CLVS2, CMAS, CMC4, CMKLR1, CMPK2, CMTM3, CNNM2, CNOT12, CNR1, CNST, CNTN4, CNTN6, CNTNAP1, CNTNAP5, COG2, COL21A1, COL25A1, COPE, COPS2, COPS3, COPS5, COPS8, COQ4, COQ7, COQ9, CORO1B, CORO2A, COTL1, CP, CPE, CPEB3, CPEB4, CPLX2, CRACD, CRB2, CREB3L4, CREG2, CRH, CRHBP, CRLF1, CRPPA, CRTAP, CRYL1, CSE1L, CSF1, CSNK2A1, CSNK2A3, CSRNP1, CSRNP2, CSRNP3, CSRP1, CSTB, CSTF2, CTDSP1, CTF1, CTNNAL1, CTNS, CTPS1, CTSH, CUL2, CUL3, CXCL1, CXCL16, CYB5R3, CYBC1, CYCS, CYFIP2, CYP11A1, CYP21A2, CYP24A1, CYP26A1, CYP26B1, CYP2J2, CYP4F11, CYP4F3, CYRIB, CZIB, D2HGDH, DARS1, DCAF10, DCAF15, DCAF6, DCAKD, DCTN2, DCTN5, DCX, DCXR, DDAH2, DDB2, DDHD2, DDIT4, DDX1, DDX10, DDX17, DECR1, DEF6, DENND5B, DEPP1, DERL2, DGKI, DHCR24, DHRS12, DHRS3, DHRS4, DHRSX, DHX36, DHX58, DIRAS1, DIRAS2, DISP1, DLAT, DLEC1, DLG3, DLGAP1, DMXL2, DNAAF5, DNAJA1, DNAJA2, DNAJA4, DNAJC18, DNAJC24, DNAJC27, DNAJC28, DNAJC6, DNALI1, DNM1, DNM1L, DOCK3, DOP1B, DPF1, DPM3, DPP7, DPYSL3, DRAM1, DRC3, DRC8, DSC2, DSE, DSTN, DSTYK, DTHD1, DTX2, DUSP12, DUSP22, DUSP3, DVL2, DYM, DYNC1I1, DYNC1LI1, DYNC2H1, DYNC2I2, DYNLRB2, DYNLT3, DYRK1A, DYRK2, DZIP1L, EAF1, ECE1, ECH1, ECHDC2, ECI1, ECI2, ECT2, EDF1, EEF1D, EEF1E1, EEIG2, EFEMP2, EFNB1, EFR3B, EHBP1, EHD2, EHD3, EID2, EIF1AX, EIF2AK2, EIF2B4, EIF2D, EIF3B, EIF3G, EIF3M, EIF4A2, EIF4E2, EIF4E3, EIF4EBP1, EIF4EBP3, EIF4G2, EIF4G3, EIF5A, ELAVL2, ELAVL4, ELF4, ELMOD1, ELN, ELOB, ELOVL4, ELOVL6, EMC1, EMD, EML3, EML5, EMP1, EMP3, ENC1, ENHO, ENKD1, ENO2, ENOPH1, ENTPD2, ENTPD4, ENTREP1, EPB41L1, EPB41L3, EPDR1, EPHA5, EPHA7, EPHA8, EPHB2, EPHB3, EPHX1, ERBB2, ERCC6L2, ERFE, ERLEC1, ESS2, EVA1C, EWSR1, EXOC6, EXOSC10, EXTL2, EZR, FAABTP, FAAP20, FADS1, FADS2, FADS3, FAIM2, FAM107A, FAM135B, FAM167B, FAM181A, FAM181B, FAM186A, FAM187A, FAM193A, FAM20B, FAM234A, FAM3A, FAM3C, FAM78B, FAN1, FARSB, FAS, FAU, FAXC, FBF1, FBL, FBLN7, FBRS, FBXL2, FBXL20, FBXO11, FBXO25, FBXO28, FBXO40, FBXO9, FBXW7, FCAR, FCGRT, FCN1, FCSK, FDXR, FECH, FEN1, FES, FGD4, FGF12, FGF13, FGF9, FGFR3, FHOD3, FKBP10, FKBP4, FKBP5, FLNA, FLRT1, FLRT3, FMC1, FMN1, FMO2, FMO3, FNDC5, FOCAD, FOXD4L3, FOXJ1, FPGS, FRAS1, FRMD8, FRMPD4, FRRS1L, FRY, FSTL3, FTCDNL1, FTO, FUZ, FXYD1, FXYD5, FYRD1, FZD9, G3BP2, G6PC3, GABARAP, GABARAPL1, GABBR2, GABRA1, GABRB2, GABRB3, GABRD, GABRG2, GAD1, GAD2, GADD45B, GAK, GALNT14, GALNTL6, GAMT, GAP43, GAS2, GATC, GATD1, GCC2, GCDH, GCNT1, GDAP1, GDE1, GDF1, GDF15, GDPD1, GDPD2, GEM, GFAP, GFER, GFM1, GFM2, GFOD1, GFPT1, GGCT, GGH, GHDC, GIGYF1, GIMAP5, GJA1, GLI2, GLI4, GLRA2, GLS, GLT1D1, GLUL, GMDS, GMEB2, GMPR, GMPS, GNA12, GNAI1, GNAI2, GNB1, GNB2, GNG2, GNG3, GNL3, GNPNAT1, GOT1, GOT2, GPALPP1, GPBAR1, GPD1L, GPHRB, GPLD1, GPNMB, GPR108, GPR158, GPR180, GPR22, GPR26, GPR35, GPR37L1, GPR4, GPR61, GPR63, GPRASP1, GPRASP2, GPRASP3, GPRIN1, GPSM1, GPSM3, GPT, GPT2, GPX1, GRAMD1A, GRAMD1C, GRAMD2B, GREM2, GRIK1, GRIK3, GRIN2A, GRIN2B, GRIP1, GRM1, GRM3, GRM8, GRPEL1, GRTP1, GSDMD, GSK3B, GSKIP, GSTM2, GSTM4, GSTM5, GSTP1, GTF2IRD2, GTF2IRD2B, GTF3C5, GTPBP4, GTPBP6, GTPBP8, GUCD1, GUCY1B1, GULP1, GYG2, GYPC, GZMM, H1-2, HAAO, HACE1, HADHA, HADHB, HAPLN1, HAPSTR1, HAUS4, HBA1, HBA2, HBB, HBD, HCCS, HCN1, HDAC1, HDAC2, HDAC9, HDGFL3, HDX, HECTD1, HECTD4, HECW1, HEMK1, HEMK2, HENMT1, HEPH, HERC3, HES1, HES6, HEXD, HEY2, HEYL, HFE, HIF3A, HILPDA, HINT1, HIRIP3, HK3, HLA-C, HLA-DMA, HLA-DPB1, HLA-F, HLCS, HMG20B, HMGCR, HMGCS1, HMGN4, HNRNPA0, HNRNPM, HNRNPUL1, HOGA1, HOMER1, HOOK1, HPF1, HPR, HPRT1, HS3ST2, HS6ST2, HSBP1, HSD17B14, HSF1, HSP90AB1, HSPA13, HSPA4, HSPA4L, HSPB6, HSPB8, HSPBAP1, HSPH1, HTR2A, HTRA1, HUNK, HVCN1, HYAL2, HYCC2, HYI, HYOU1, IARS1, IARS2, ICE1, ICMT, ID4, IDH3A, IFI16, IFI27L2, IFI35, IFITM2, IFITM3, IFNAR2, IFNGR1, IFNLR1, IFT140, IGF1, IGFBPL1, IL10RB, IL17D, IL17RB, IL17RC, IL18, IL1R1, IL1R2, IL2RG, ILK, ILRUN, IMMT, INA, INIP, INPP4B, INPP5F, INSIG2, IPCEF1, IQCK, IQCN, IQSEC1, IRAG1, IRX3, ISCA1, ITFG1, ITGA5, ITGAL, ITGB1BP1, ITGB4, ITGB8, ITPK1, ITPKB, ITPKC, ITPR1, ITPRIP, IZUMO4, JAKMIP1, JAKMIP2, JAZF1, KANK1, KANSL1, KAT8, KAZALD1, KBTBD8, KCMF1, KCNA1, KCNA2, KCNA3, KCNC1, KCNC2, KCNC3, KCND2, KCNH1, KCNH6, KCNH7, KCNIP4, KCNJ12, KCNJ3, KCNK1, KCNK3, KCNQ3, KCNS2, KCNS3, KCNV1, KCTD5, KCTD8, KDM3A, KDM4B, KHDRBS2, KHK, KIAA0408, KIAA1143, KIAA1549L, KIF19, KIF21A, KIF3A, KIF3C, KIFAP3, KIFBP, KLC1, KLF15, KLF8, KLHL12, KLHL13, KLHL21, KLHL24, KLHL29, KLHL42, KLHL7, KPNA1, KRABD5, KRCC1, KRI1, KRT222, KRTCAP2, KXD1, KYAT1, LAIR1, LANCL3, LARGE1, LASP1NB, LCAT, LCN10, LCN12, LCN2, LCN6, LEO1, LFNG, LGALS3, LGALS9, LGALSL, LGI2, LGI4, LGMN, LHCGR, LIFR, LIG4, LILRB3, LIMK2, LIMS1, LIX1, LMBR1, LMNA, LMOD1, LMTK2, LNP1, LNPEP, LNX1, LONRF2, LPP, LRFN5, LRIG1, LRP10, LRP2BP, LRP4, LRP8, LRPAP1, LRPPRC, LRRC23, LRRC38, LRRC49, LRRC59, LRRC69, LRRC75B, LRRC8B, LRRN4, LRRTM1, LRRTM2, LRRTM3, LSM11, LSM14A, LSM3, LSP1, LTAP1, LTBR, LTF, LY6G5B, LY6G5C, LYL1, LYPLAL1, LYRM7, LYSMD1, MACF1, MACROD1, MAF1, MAFF, MAGED1, MAGI1, MAK16, MAL2, MAN1A2, MAN2B1, MAP1A, MAP2K1, MAP2K4, MAP3K5, MAP7D2, MAPK13, MAPK8, MAPK9, MAPKAPK2, MAPKAPK3, MAPKAPK5, MAPRE2, MARK1, MASTL, MAX, MBD5, MBTPS2, MCF2, MCPH1, MCTP1, MDFIC, MDGA2, MDH1, MDH2, MED15, MED22, MED25, MEIOC, MEPCE, METAP1, METTL21A, METTL25B, MFNG, MFSD6, MGAT1, MGAT3, MGST1, MICAL2, MID2, MIDN, MIEF1, MIGA1, MIIP, MINAR1, MINDY3, MIP, MKKS, MKNK2, MKRN1, MLC1, MLKL, MLLT11, MLLT3, MMAB, MMP24, MMP9, MOB1A, MOB3A, MOB4, MOSMO, MOSPD3, MOV10, MPC2, MPP3, MPZL2, MRAP2, MRAS, MROH1, MRPL28, MRPL3, MRPL30, MRPL38, MRS2, MS4A14, MS4A4A, MS4A6A, MSANTD3, MSH2, MSI2, MSN, MSRB1, MT-CO1, MT-ND6, MT1A, MT1E, MT1F, MT1G, MT1M, MT1X, MT2A, MTA2, MTCL3, MTFR1L, MTHFD2L, MTM1, MTMR3, MTMR6, MTMR7, MTMR9, MTOR, MTPN, MTSS2, MTUS2, MTX2, MUC1, MUTYH, MVB12A, MX1, MXD4, MXI1, MXRA8, MYBPC1, MYCBP2, MYH10, MYO1B, MYO5A, MYOM1, MYOZ2, MYT1L, NAA15, NAALADL1, NADSYN1, NAGLU, NALCN, NAP1L2, NAP1L3, NAP1L5, NAPB, NAPG, NARS1, NAV3, NBEA, NBEAL2, NCEH1, NCKAP1, NCOA7, NCR3LG1, NDEL1, NDFIP1, NDFIP2, NDRG2, NDRG3, NDUFS1, NDUFS4, NECAB1, NECAP1, NECAP2, NEDD4L, NEDD9, NEGR1, NEK11, NEK8, NEK9, NELFA, NELFE, NELL1, NETO1, NETO2, NEXMIF, NF1, NFATC1, NFATC2, NFKB2, NFKBIA, NGLY1, NHSL1, NHSL2, NIBAN2, NINJ1, NIP7, NIPA2, NKAIN2, NKG7, NKIRAS1, NLGN1, NLGN4X, NLK, NLRP2, NME3, NME4, NMNAT2, NMUR2, NNAT, NOLC1, NOMO2, NOSIP, NPAS3, NPEPPS, NPHP1, NPIPA2, NPIPB15, NPIPB2, NPL, NPPC, NPRL3, NPTN, NPTXR, NRAS, NRCAM, NREP, NRXN2, NRXN3, NSF, NSUN2, NT5C, NT5C1A, NT5DC2, NTAQ1, NTN5, NTPCR, NTRK2, NUDT15, NUP155, NUP188, NUP93, NUPR1, NUS1, NWD1, NXPH1, NXPH2, NXPH4, NXT1, NYAP1, NYAP2, OCIAD1, ODAD1, OGDHL, OLA1, OLFM3, ONECUT2, OPA1, OPCML, OPLAH, OR1F1, ORAI3, OSBPL11, OSBPL2, OTOS, OTUD6B, OXER1, OXNAD1, OXR1, P2RX1, P3H1, PAAF1, PABPC1L2A, PABPC1L2B, PAFAH1B1, PAK1, PAK3, PAM, PAMR1, PANK1, PANK2, PANX1, PAPLN, PAQR3, PAQR7, PARD3, PARM1, PARP10, PARPBP, PATZ1, PAXX, PBX4, PBXIP1, PCDHA5, PCDHA8, PCDHAC2, PCDHGC4, PCED1A, PCK1, PCMT1, PCNX1, PCNX2, PCP4, PCP4L1, PCSK2, PCTP, PCYT1A, PCYT2, PDCD2, PDE10A, PDE1A, PDHB, PDHX, PDIK1L, PDLIM4, PDLIM7, PDS5B, PDSS2, PDXP, PDZD7, PEAK3, PEG3, PELP1, PER1, PFKL, PFKP, PFN2, PGAM4, PGAP4, PGLS, PGM2L1, PGP, PGRMC2, PHACTR1, PHB2, PHETA2, PHEX, PHF11, PHF21B, PHF24, PHGDH, PHKB, PHKG1, PHLPP1, PHLPP2, PHYHD1, PHYKPL, PIGX, PIK3CB, PIP4K2C, PIP5K1B, PIP5KL1, PITPNA, PITPNB, PKN1, PLA1A, PLA2G12A, PLAA, PLAAT4, PLAT, PLBD2, PLCB4, PLCD1, PLCD3, PLCL2, PLCXD2, PLCXD3, PLD2, PLD5, PLEC, PLEKHB2, PLEKHF1, PLEKHO2, PLIN1, PLIN2, PLIN4, PLIN5, PLK2, PLOD2, PLPP5, PLPPR4, PLPPR5, PLSCR1, PLSCR3, PLSCR4, PLTP, PLXNA4, PLXNB1, PLXNB2, PMF1, PML, PMPCB, PNKP, PNMA8A, PNOC, PNP, PNPLA7, PODNL1, PODXL2, POGLUT3, POLR2B, POLR2D, POLR2J, POLR2J3, POLR3GL, PON2, POU2AF3, POU5F1B, PPARA, PPFIA1, PPFIA2, PPM1E, PPM1H, PPM1L, PPP1R14B, PPP1R35, PPP1R3F, PPP1R42, PPP1R7, PPP2CA, PPP2R2C, PPP2R3B, PPP2R5D, PPP2R5E, PPP3CB, PPP3R1, PPP4R4, PPTC7, PRDM10, PRDX6, PRELP, PRICKLE1, PRKAA2, PRKACB, PRKAR1A, PRKCB, PRKCE, PRKCSH, PRKCZ, PRKD2, PRKD3, PRKDC, PRKG2, PRKX, PRMT2IP, PRNP, PRODH, PROM1, PRPF31, PRPS1, PRR16, PSD3, PSEN2, PSKH1, PSMB8, PSMB9, PSMD7, PSME2, PSTPIP1, PTCD2, PTDSS1, PTGR2, PTPN1, PTPN18, PTPN20, PTPN22, PTPRCAP, PTPRO, PTPRR, PTPRT, PTTG1IP, PUS1, PUS7L, PWP1, PXDC1, PYCARD, PYGB, PYROXD1, PYROXD2, QPCT, R3HDM1, RAB11A, RAB11FIP2, RAB13, RAB27A, RAB27B, RAB33A, RAB34, RAB39A, RAB39B, RAB3B, RAB3C, RAB3GAP1, RAB3GAP2, RAB5IF, RAB6A, RAB6B, RAB9B, RABAC1, RABGAP1L, RABIF, RAD1, RAD23B, RAD50, RALB, RAMP1, RANBP3, RANBP6, RANGAP1, RAP1GDS1, RASAL2, RASD1, RASGRF1, RASGRF2, RASGRP1, RASL12, RASSF1, RAVER1, RBBP5, RBFOX1, RBFOX2, RBM14, RBM17, RBM18, RBM38, RBM42, RBM4B, RCAN2, RCCD1, RDH12, RDH13, RDH5, RECQL5, REEP1, REEP5, RELA, RELCH, RELL2, RENBP, REPS2, RERE, RETREG2, RFK, RFX1, RFX2, RFX4, RFXANK, RGCC, RGMB, RGS1, RGS17, RGS4, RGS7, RGS7BP, RGS8, RHBDD3, RHBDF1, RHOBTB3, RHOC, RHOT1, RHOT2, RIC8B, RIMKLA, RIMKLB, RIMS1, RIT1, RLBP1, RNASE2, RNASE4, RNASEH1, RNF11, RNF123, RNF135, RNF14, RNF145, RNF150, RNF168, RNF175, RNF19B, RNF2, RNF40, RNF41, RNGTT, RNMT, RNPEP, RNPEPL1, ROBO2, ROBO3, ROM1, RPGR, RPL18, RPL23, RPL23A, RPL28, RPL35, RPL8, RPLP0, RPP40, RPS11, RPS14, RPS15, RPS16, RPS19, RPS2, RPS25, RPS27L, RPS5, RPS6KA6, RPS6KC1, RRAGB, RRAS, RREB1, RSPH1, RSPO3, RTCA, RTL8A, RTN1, RTN3, RTN4, RUFY1, RUNDC3B, RUNX3, RXRA, RYR2, RYR3, S100A10, S100A11, S100A12, S100A16, S100A8, S100A9, S1PR1, S1PR3, SAMD1, SAMD12, SAPCD1, SART1, SAT2, SATL1, SC5D, SCAMP1, SCAMP2, SCAMP4, SCAMP5, SCARA3, SCFD2, SCG5, SCHIP1, SCN11A, SCN2A, SCN2B, SCN3A, SCN8A, SCOC, SCRG1, SCRN2, SCRN3, SDC3, SDC4, SDCCAG8, SDHAF4, SDS, SEC14L2, SEC23A, SEC61G, SEH1L, SELENBP1, SELENOI, SELENON, SELENOO, SELL, SEMA3C, SEMA4B, SEPHS2, SERAC1, SERF1A, SERF2, SERINC1, SERINC3, SERPINA3, SERPINB6, SERPING1, SERPINI1, SERTAD3, SERTAD4, SEZ6L2, SF3A2, SF3B4, SFTPA2, SGF29, SGIP1, SGSH, SGTA, SGTB, SH3BP5, SH3GL1, SH3GL2, SH3KBP1, SH3TC1, SHARPIN, SHISA9, SHLD1, SIDT1, SLC10A5, SLC11A1, SLC12A5, SLC12A6, SLC14A1, SLC15A3, SLC16A14, SLC18B1, SLC22A5, SLC25A12, SLC25A14, SLC25A18, SLC25A26, SLC25A29, SLC25A32, SLC25A37, SLC25A39, SLC25A40, SLC25A44, SLC25A46, SLC26A5, SLC27A4, SLC2A13, SLC2A14, SLC2A4RG, SLC30A9, SLC32A1, SLC33A2, SLC35B4, SLC35G1, SLC36A1, SLC37A2, SLC38A10, SLC39A1, SLC39A10, SLC3A2, SLC41A2, SLC43A3, SLC44A2, SLC4A10, SLC4A8, SLC51A, SLC51B, SLC52A3, SLC60A1, SLC67A2, SLC6A15, SLC7A14, SLC7A2, SLC8A1, SLC8A3, SLC8B1, SLC9A2, SLC9B2, SLCO4A1, SLCO5A1, SLIT3, SLITRK1, SMAP1, SMARCB1, SMG6, SMIM10, SMIM13, SMIM17, SMIM18, SMO, SMOX, SNAP25, SNAP91, SNCA, SNORC, SNRNP35, SNRPA, SNTA1, SNTG1, SNX10, SNX25, SNX33, SNX4, SOAT1, SOCS3, SOCS5, SORBS3, SOX2, SOX9, SPAG17, SPAST, SPATS2, SPIN3, SPMIP5, SPN, SPOUT1, SPRING1, SPRY3, SPTSSB, SQLE, SQOR, SRD5A1, SRD5A3, SREBF1, SRGN, SRP19, SRPK1, SRPK2, SSTR1, ST8SIA4, STAM, STARD10, STARD3, STAT4, STAT5A, STAU2, STEEP1, STK39, STMN2, STMN4, STOM, STON1, STON2, STOX2, STRADA, STRAP, STS, STX12, STX2, STXBP5, STXBP5L, SUB1, SUCLA2, SUFU, SULT1B1, SULT1C4, SULT4A1, SUMF2, SUMO3, SUPT5H, SUPT6H, SUPV3L1, SV2A, SV2B, SV2C, SVOP, SYCE2, SYCP2, SYDE1, SYNDIG1L, SYNGR1, SYNJ1, SYP, SYT1, SYT13, SYT14, SYT2, SYT3, SYT4, SYTL4, SZRD1, TAB3, TAC1, TAF10, TAF4B, TAFA2, TANGO6, TARS1, TATDN1, TBC1D1, TBC1D17, TBC1D2B, TBC1D30, TBC1D7, TBC1D9, TBCCD1, TBL1X, TBL3, TBX6, TCAF1, TCEAL7, TCHH, TCP1, TCP11L1, TCTA, TDP1, TDRD5, TEAD1, TEAD3, TECPR1, TEKT1, TEKT3, TENM1, TENM3, TEX261, TFDP2, TGFB1, TGFB2, TGIF1, TGIF2, TGM2, THAP7, THOC3, THSD7B, THY1, TIMM8A, TIMP3, TIPIN, TIPRL, TIRAP, TLCD3B, TLK1, TLL1, TLN1, TLR2, TLR4, TM2D3, TM4SF1, TMCC1, TMCO4, TMED1, TMEFF1, TMEM115, TMEM117, TMEM129, TMEM130, TMEM14A, TMEM150A, TMEM161B, TMEM169, TMEM170A, TMEM176A, TMEM178B, TMEM181, TMEM182, TMEM183A, TMEM214, TMEM216, TMEM219, TMEM222, TMEM231, TMEM238L, TMEM253, TMEM256, TMEM33, TMEM35A, TMEM50B, TMEM69, TMEM70, TMEM71, TMEM80, TMEM94, TMEM97, TMIGD3, TMT1A, TMUB1, TNFAIP1, TNFRSF10B, TNFRSF14, TNFRSF1A, TNFRSF21, TNFSF10, TNFSF12, TNFSF13, TNIP1, TNIP2, TNS2, TNS3, TOB2, TOGARAM1, TOGARAM2, TOMM20, TOMM70, TOR1A, TOX3, TP53BP1, TP53BP2, TP53I13, TPBG, TPD52, TPD52L2, TPGS2, TPPP, TRABD, TRAF3IP2, TRAPPC6A, TRAPPC6B, TRDN, TREML1, TREX1, TRHDE, TRIAP1, TRIM21, TRIM22, TRIM23, TRIM37, TRIM39, TRIM47, TRIM58, TRIM72, TRIM8, TRIOBP, TRIP10, TRIP6, TRMT2A, TRMT2B, TRMT6, TRNP1, TRNT1, TRPC5, TRPM8, TRPS1, TRPT1, TSC22D2, TSC22D4, TSEN34, TSFM, TSGA10IP, TSKU, TSPAN13, TSPO, TSPYL4, TSPYL5, TTBK2, TTC16, TTC19, TTC21A, TTC38, TTC39A, TTC39B, TTC9, TTLL3, TTLL6, TTYH1, TUBA1A, TUBA1B, TULP3, TUNAR, TUSC3, TUT1, TXN2, TXNDC9, TYW2, U2AF1, UAP1L1, UBALD2, UBASH3B, UBE2D2, UBE2G1, UBE2K, UBE2QL1, UBE2V2, UBE3C, UBFD1, UBLCP1, UBQLN1, UBQLN2, UBR3, UBTD1, UBXN1, UCHL1, UCHL5, UCK2, UNC13A, UNC80, UNC93B1, UNG, UNK, UPF1, UPK3BL1, UQCC6, UQCRC2, UQCRFS1, USF2, USP12, USP32, USP40, USP53, USP9X, UTP3, UXS1, VAMP5, VAMP8, VASP, VBP1, VDAC1, VDAC3, VEGFB, VENTX, VIM, VKORC1L1, VLDLR, VMO1, VNN1, VPREB3, VPS13A, VPS50, VSIR, VSNL1, VSX1, VTA1, VWA3B, VWC2, WASF1, WASF2, WASHC2C, WDR12, WDR13, WDR38, WDR41, WDR47, WDR49, WDR7, WDR77, WDR81, WDR82, WDR83OS, WDR90, WDR93, WNT2, WSB1, WSCD2, WWP1, XAB2, XK, XKR4, XKR6, XKR7, XPNPEP3, XRCC3, XRRA1, YAP1, YARS1, YBX3, YJU2, YPEL5, YRDC, YWHAB, YWHAG, YWHAH, YWHAZ, ZBTB11, ZBTB16, ZBTB42, ZBTB48, ZC3H15, ZC3H3, ZC3H4, ZC4H2, ZDHHC1, ZFAND1, ZFAND3, ZFP1, ZFP30, ZFP36L2, ZFP69B, ZFPL1, ZFYVE21, ZFYVE9, ZHX3, ZIM2, ZKSCAN2, ZMAT1, ZMAT2, ZMAT5, ZMYND15, ZNF138, ZNF174, ZNF205, ZNF217, ZNF22, ZNF239, ZNF25, ZNF268, ZNF274, ZNF296, ZNF329, ZNF358, ZNF385B, ZNF385D, ZNF395, ZNF407, ZNF429, ZNF438, ZNF444, ZNF462, ZNF510, ZNF511, ZNF524, ZNF557, ZNF567, ZNF570, ZNF577, ZNF581, ZNF626, ZNF675, ZNF691, ZNF699, ZNF711, ZNF714, ZNF737, ZNF774, ZNF830, ZNF860, ZNF91, ZNFX1, ZNRD2, ZNRF3, ZSCAN26, ZWINT, ZYG11B
Column: ACEL-17-e12819-s002.csv--Gene_Symbol
Caption: This profile consisted of only 100 upregulated and 117 downregulated genes (Supporting Information Table **S2**)  Click here for additional data file

Genes (68): ACAT2, ADD1, ADD3, ADGRA3, ANXA3, ATP2A2, ATP6AP2, BAZ1A, BMPR2, CAP2, CAPG, CCT5, CDKN1A, CEP68, CLU, COPS3, COQ7, DDB2, DDIT4, DDX17, DLAT, DNM1L, DYRK2, EIF3M, ELOVL6, EXOSC10, FBXL2, FECH, GADD45B, GCDH, GDE1, GGCT, GRPEL1, HDGFL3, HMGCS1, HNRNPA0, HSPA13, HSPA4, ICMT, IFNAR2, LRP8, MAP3K5, MAPK9, MRPL28, MT1G, MXI1, NEK9, NFKBIA, PANX1, PDHB, PDHX, PITPNA, PPP1R7, PRKX, PYGB, RNF14, RNF40, SDC4, SNX4, SQLE, STOM, STX12, TMT1A, TNFRSF1A, TSFM, WSB1, YWHAB, ZNRD2
Column: ACEL-17-e12819-s005.csv--Ensembl_Gene_ID; ACEL-17-e12819-s005.csv--Gene_Symbol
Caption: or down, and the prolongevity drug‐induced profile (up, down or inconsistent; Supporting Information Table **S5**)  Click here for additional data file

Paper: PMC6156541 (part 2 of 2)
